Paper: PMC12150318
Source: Rummagene, which extracts columns of genes from supplementary tables. Genes are given as human symbols even where the study used another organism, and not in the table's order.

Column: pr4c00930_si_001.pdf-1-REGULATED
Genes (19): HLA-F, ADGRE2, ACTN3, IFNG, HLA-DRB3, GRB2, ACTR5, LCK, CCL5, CCL4, HLA-B, ACTG1, GATA3, CCL3, IL10, ANXA1, GZMB, CCR1, CD28

Column: pr4c00930_si_001.pdf-1-Unnamed_0
Genes (27): CCL3, CD40LG, CD70, IL32, GZMB, CCR1, IL5, ANXA1, ACTR5, CXCL8, IFNG, IL2, ACTG1, CD28, CCL5, IL4, LCK, ACTN3, CD8A, CD6, CD96, CCL4, TNF, ENO1, ADGRE2, IL17A, IL13

Column: pr4c00930_si_001.pdf-2-CD40LG
Genes (20): CD6, GZMB, CXCL8, IL16, IL17A, CD70, IL2RA, IFNG, FDXR, IL9, CD96, IL4, ENO1, HLA-DQB1, IL13, IL32, IL2, IL5, FLNA, CD8A

Column: pr4c00930_si_001.pdf-2-Erk1_2
Genes (26): FLNA, MTCH1, IL9, IL10, IL17A, FDXR, LAT, RRAS2, HLA-F, NDUFS5, HLA-DRB3, PCNA, HLA-B, PKM, IL16, TBX21, HLA-DQB1, MSLN, IL2RA, LILRB2, STAT3, LCP2, NFATC2, LGALS3BP, GATA3, GRB2

Column: pr4c00930_si_001.pdf-3-IL9
Genes (20): TBX21, RRAS2, TPI1, TNFRSF1B, TMEM65, TRIP6, LILRB2, MSLN, ZAP70, PKM, LAT, TNF, NFATC2, MTCH1, PCNA, NDUFS5, LGALS3BP, LCP2, TRIP10, STAT3

Column: pr4c00930_si_001.pdf-3-TGF-β
Genes (6): TPI1, ZAP70, TRIP10, TRIP6, TNFRSF1B, TMEM65

Column: pr4c00930_si_001.pdf-4-Supplementary_Table_2
Genes (33): SENP7, SPEN, DOT1L, PDE3B, NUCLEOLIN, WHAMM, NUMA1, DKC1, STK10, NOP56, SAMSN1, RAN, ADD3, KLC4, ACKR3, RPS6KA5, BCL9L, RAB11FIP1, PITPNC1, CRTC3, TBC1D4, SIPA1, NIPBL, FGD3, EPB41, BIN2, ABCF1, CD3G, RIOK2, ABLIM1, EIF3C, NOP2, SMC4

Column: pr4c00930_si_001.pdf-5-ADA
Genes (39): LDHA, HSPH1, CTTN, ARFGAP2, IQSEC1, CD5, FKBP4, ARAP1, JAK2, HSPA8, LYSMD2, CD3E, GOLIM4, LSP1, DOCK2, CD3D, HSP90AA1, ENO1, CFL1, INPP5D, HSP90AB1, HSPE1, CHERP, HSPD1, AGFG1, CBLB, IRAG2, GPSM3, FASN, ITK, LPXN, IPO5, ARHGAP35, LMO7, LAT, CCT4, CCT7, DYRK3, FLNB

Column: pr4c00930_si_001.pdf-6-MATR3
Genes (39): AKAP13, PKM, THEMIS2, SLC12A4, PLCL2, PTK2B, PGAM1, NEDD9, SLAMF1, TXNRD1, SPRY1, AFAP1, PLCG2, SPTBN1, TPM2, AAK1, TCP1, TRIOBP, AHCTF1, SHC1, SERBP1, ACACA, TNS3, PEX5, AMPD3, MINK1, VIM, PALM2AKAP2, PXN, PECAM1, SWAP70, NUCKS1, UNC119, AKAP17A, TRANK1, MYO1G, TOP1, TUBB, MCM2

Column: pr4c00930_si_001.pdf-7-ANAPC1
Genes (39): BCCIP, BZW2, DCK, DAXX, CD80, BRAF, CDC26, CAD, CEP55, BRD1, CAT, BOD1L1, ARID3A, CDK9, CTNNA1, BOP1, BYSL, ARHGAP12, CTPS2, CBX7, BAD, CEBPB, CTPS1, BIN1, POLR1G, CEP170B, CAMK4, CTU2, ATP8A1, CDC25B, CLN6, ARHGAP17, BIVM-ERCC5, CCDC14, CCDC43, APBB2, CBFB, CCDC86, CHD1

Column: pr4c00930_si_001.pdf-8-DDX21
Genes (39): EIF3K, EDC4, GEMIN5, NIBAN2, GRWD1, EIF6, FUBP3, GRAMD4, EIF4B, DUS3L, DNAJC2, GFPT2, ESS2, ESF1, DOCK10, DOK4, ELAVL1, FAF1, EIF4G1, EOMES, DENND4C, GMIP, EIF3B, EIF5B, DEK, FARP2, DNM2, EVL, ATOSA, FAM117A, FTSJ3, FBXL20, PABIR1, EIF3A, DYNC1LI2, EEPD1, GLCCI1, EXOC4, GNL2

Column: pr4c00930_si_001.pdf-9-GTPBP4
Genes (39): MLF2, KCTD15, HNRNPA3, MIS18BP1, MAK16, LEMD2, ILF3, INCENP, HNRNPA2B1, KIF23, KLF2, LTV1, LEF1, KIAA0319L, HERC1, MAP1A, KMT2D, MAP7D1, LARP4, KLC1, MKI67, HRH1, MLLT11, KIF4A, LRRFIP1, HLA-A, LLGL1, MBD5, KDM3B, IMPDH2, KLF12, INTS1, HIVEP3, IKZF1, H1-2, LARP1B, IWS1, HMGA1, LEO1

Column: pr4c00930_si_001.pdf-10-MYBBP1A
Genes (39): PDCD4, NCF2, OSBPL11, NEK6, NSUN2, OSBPL3, PAICS, NDRG3, PBXIP1, PES1, NPM1, P2RY8, MYO1F, MYC, NUFIP1, NCOA7, PANK4, NACC1, PCMTD1, NOLC1, NAA15, NELFE, NACA, MYO18A, NOP58, PCF11, PACS1, NOP14, PDE7A, PCNT, NAF1, PA2G4, NOC2L, PDIA6, NONO, NELFB, NIPAL3, PASK, NCOR1

Column: pr4c00930_si_001.pdf-11-PFAS
Genes (39): RBM14, RASGRP2, POGZ, RAPGEF1, PUM2, PRKCH, RFX3, RBL2, PNISR, RABEP1, RIOK1, PRSS23, RBM25, RANBP1, RCSD1, QRICH1, PSIP1, RANGAP1, PLCB3, RBM39, PHF3, PRKAB2, PHF21A, PLEKHA1, PUS1, PHKB, RMDN2, PTPN7, RCAN1, PRKD3, PRRC2C, PFKP, RNF213, PIAS1, POP1, RBBP6, PRKCB, PHF14, PPFIA1

Column: pr4c00930_si_001.pdf-12-RPL22L1
Genes (39): SON, SMARCC2, SMARCAD1, RPS6KA1, RRP15, SEC22B, SIK3, SRSF10, RRAS2, SRRM1, SIGIRR, SIPA1L1, AFG2B, SAP30L, SLC38A1, SRFBP1, STIP1, SSBP2, SLC16A1, SAFB, SRSF11, SELPLG, SH2D3C, RUNX1, SNTB2, SIDT2, SLC4A7, SPIDR, RRP12, SLK, SRRM2, SEC61B, SLC35F2, SGTB, STMN1, SCRIB, RRP9, STK38, SLC4A4

Column: pr4c00930_si_001.pdf-13-STRAP
Genes (39): TMA16, BLTP3B, TIAM2, TNRC6C, TP53BP1, TOP2B, TELO2, ZC3HAV1, TXNIP, ZC3H11A, SYNJ2, WDR3, TLE3, TMEM87A, TBC1D10C, UIMC1, U2SURP, UCK2, TOM1L2, TBC1D22A, WDR7, WDR43, TRAFD1, UTP18, UCHL3, WARS1, TFPT, UTP14A, UTRN, WDR62, YWHAZ, TMX4, TBC1D1, TFDP2, YRDC, UTP20, TRIM24, WEE1, TTLL12

Column: pr4c00930_si_001.pdf-14-ZFAND2B
Genes (39): GTF2IRD2, C16orf54, TXN, NT5DC1, KIAA1671, ZFP36L2, ABCC5, ZNF609, UBASH3B, GTF2IRD2B, SYCP2, CEP162, GZMB, CD247, ALG3, HEATR3, MARF1, MTFP1, ZMYM3, LRCH4, EEIG1, AHNAK, SORL1, BTN3A2, PPP1R12B, IL4R, BCL2L1, ATAD3B, BTN3A3, KRT81, SSH3, FYB1, PHC1, NHP2, ARL11, ZRANB2, SLC7A5, BTN3A1, ZNRF1

Column: pr4c00930_si_001.pdf-16-Receptor_FINAL_LIST
Genes (36): HSP90AA1, CD3G, ARAP1, SELPLG, FKBP4, HRH1, STRAP, CD80, PLCL2, HSPA8, BTN3A1, P2RY8, SIPA1L1, TRIM24, PECAM1, HSP90AB1, HLA-A, NCOR1, SLAMF1, CD3D, ACKR3, LEF1, NUCLEOLIN, SHC1, CBLB, ILF3, IPO5, CD3E, DOCK2, EIF3A, CD5, RBM14, NCOA7, SEC22B, DAXX, LAT

Column: pr4c00930_si_001.pdf-16-Kinase_FINAL_LIST
Genes (36): EIF3A, CAMK4, MINK1, SHC1, RPS6KA5, AKAP13, ADD3, ELAVL1, NAF1, AKAP17A, RIOK2, CD3E, CDC25B, CBLB, PGAM1, HSP90AB1, FAF1, PLCG2, LAT, STK10, CAD, PDE3B, CDK9, BCCIP, TOP1, JAK2, AAK1, PKM, HSP90AA1, DCK, LLGL1, SLC12A4, BRAF, DYRK3, NEK6, ITK

Column: pr4c00930_si_001.pdf-17-BTN3A2
Genes (8): HLA-C, SORL1, IL4R, FYB1, CD28, CD247, RAPGEF2, BTN3A3

Column: pr4c00930_si_001.pdf-17-NPM1
Genes (34): PANK4, WEE1, STK38, PRKD3, RIOK1, PFKP, UCK2, YWHAZ, RPS6KA1, CD28, RBBP6, SIK3, PPP1R12B, PTK2B, BAD, WARS1, TELO2, UTRN, PRKCH, CD247, PRKCB, PHKB, TOM1L2, STK17B, SLK, TRIM24, NEDD9, PASK, CEBPB, BCL2L1, SCRIB, TFPT, DAXX, PRKAB2
